Paper: PMC7538714
Gene lists read by software from the paper's tables and supplementary files (Rummagene). Names were converted to human gene symbols, whatever the organism studied; row order is not kept.

Column: fcell-08-575223.nxml--Member_name
Caption: melanoma cell lines significantly reduces cell proliferation, migration, and invasion and promotes cell apoptosis (**Table 1**)  Summary of the known roles of RAS superfamily small GTPases in cutaneous melanoma progression, resistance to therapy and clinical relevanceNRASRALRAP1CDC42RAC1RHOARAB3ARAB4ARAB5ARAB7RAB8RAB17RAB22ARAB27ARAB38RANARF6
Genes (15): ARF6, CDC42, NRAS, RAB17, RAB22A, RAB27A, RAB38, RAB3A, RAB4A, RAB5A, RAB8A, RAC1, RALA, RAN, RHOA
